Source: Rummagene, which extracts columns of genes from supplementary tables. Genes are given as human symbols even where the study used another organism, and not in the table's order.

Genes (9): ALK BCL11A EGFR MAML2 MAML3 MYBL2 MYBPC2 ROS1 SOX10
Column: main.nxml-Table_1-Gene_Refgene

Paper: PMC12002969
